Paper: PMC11564524
Gene lists read by software from the paper's tables and supplementary files (Rummagene). Names were converted to human gene symbols, whatever the organism studied; row order is not kept.

Column: 41598_2024_Article_78274.nxml-Table_1-Gene_s
Genes (9): COL11A1 MPP2 MSRA NUDT9 RCOR1 TGM4 TNRC6B UBAC2 ZNF318

Column: 41598_2024_78274_MOESM4_ESM.xlsx-Supplemental_Table_3-Unnamed_4
Genes (31): ABCC10 ADSL AFF1 ANKRD9 CLEC3B COL11A1 CRIP3 DLK2 EXOSC7 GRAP2 GRN KIAA1143 KIF15 MPP2 MSRA MTMR9 NAGS PEX6 PPY PRSS55 RCOR1 RPL27 RPL7L1 SLC22A7 TGM4 TMEM42 TNRC6B ZKSCAN7 ZNF318 ZNF501 ZNF660

Column: 41598_2024_78274_MOESM5_ESM.xlsx-Supplemental_Table_4-Unnamed_4
Genes (6): CRIP3 KIF15 MSRA SACK1F TGM4 ZDHHC3
